Paper: PMC11195173
Gene lists read by software from the paper's tables and supplementary files (Rummagene). Names were converted to human gene symbols, whatever the organism studied; row order is not kept.

Column: NIHPP2024.06.14.598925v1-supplement-1.pdf-11-MTM1
Genes (5): GFAP, NRAS, RPS6KA3, TMEM216, ZIC3

Column: NIHPP2024.06.14.598925v1-supplement-1.pdf-13-FANCA_RECQL4
Genes (5): B3GALNT2, FGFR2, FLVCR2, KIF7, WDR81

Column: NIHPP2024.06.14.598925v1-supplement-1.pdf-14-FKTN
Genes (46): ACYP2, AMIGO3, AMT, APEH, ATRIP, C3orf18, CACNA2D2, CCDC51, CCDC71, CDC25A, CELSR3, CYB561D2, DCAF1, HEMK1, HYAL1, HYAL2, HYAL3, IHO1, IMPDH2, IP6K2, KLHDC8B, LAMB1, LAMB2, LAMC3, MGMT, MST1, MST1R, NCKIPSD, NDUFAF3, NME6, PFKFB4, PSME4, QRICH1, RASSF1, RBM5, RNF123, SCAP, SEMA3B, SLC26A6, TRAIP, TUSC2, USP19, USP4, WDR6, ZMYND10, ZNF589

Column: NIHPP2024.06.14.598925v1-supplement-1.pdf-16-RNF5
Genes (11): APH1B, CHRNE, COPS6, ERCC3, GPC2, MS4A3, NUP88, SLTM, TSBP1, USP6, ZNF225

Column: NIHPP2024.06.14.598925v1-supplement-1.pdf-17-EPHB4
Genes (8): BIN1, CLASRP, CNPY4, KIF1C, NECTIN2, TAF6, TOMM40, WDR18

Column: NIHPP2024.06.14.598925v1-supplement-1.pdf-18-SART1
Genes (52): APH1A, ASB16, ATXN7L3, BANF1, BAP1, BRMS1, CA14, CATSPER1, CCDC87, DENND2A, DPP3, DRAP1, FAM178B, FEN1, FSTL5, G6PC3, GATAD2A, HAUS2, HDAC5, HROB, KANSL3, KCNS1, KLC2, LHFPL3, LSM12, MRPS21, MRPS33, NDUFA13, NEK4, NISCH, PABPC1L, PI3, PLEKHO1, POC1A, PUS7, RAB1B, RCE1, RFT1, SEMA4C, SFMBT1, SLC25A39, SPCS1, SRPK2, STK4, SUGP1, TARS2, TM6SF2, TMEM161A, TSSK6, WDR73, ZNF101, ZNF14

Column: NIHPP2024.06.14.598925v1-supplement-1.pdf-19-SMNDC1
Genes (30): ADCK2, ADD3, ALAS1, ALPK3, BRAF, DAGLA, EIF1AD, EPM2AIP1, FADS2, GANC, GLT8D1, GNL3, GRIN2A, MAU2, MCL1, NCAN, NPAS4, NT5DC2, PHF7, RBM4B, RFXANK, SHANK2, SPTBN2, STARD9, THSD7A, TMEM151A, TMEM87A, UBTF, YWHAB, ZCCHC2

Column: NIHPP2024.06.14.598925v1-supplement-1.pdf-20-KBTBD4
Genes (37): ACO2, ACP2, ACSS2, ANKK1, ATF6B, BAIAP2, C2, DCAF5, FBXL19, GGT7, GTF2IRD1, KAT8, L3MBTL2, LY6G6D, MEI1, OAZ2, OR12D2, OR2J2, ORAI3, PBX2, PCCB, PINX1, PMM1, PPP2R3A, PROX2, PRR3, RANGAP1, SIPA1L1, SLC44A4, SOX6, SOX7, STX4, TEF, TOB2, TRIM26, TRIM39, XKR6

Column: NIHPP2024.06.14.598925v1-supplement-1.pdf-21-OR2J3
Genes (32): ARL17A, BMAL1, BTBD18, CELF1, ELAVL2, EP300, EXD2, GABBR1, GRM3, KANSL1, LRRC37A, LSM2, MBD5, MED19, MMAB, MVK, NDUFS3, NOS1, PAFAH1B1, POU5F2, PRRC2A, PSMC3, RAPSN, RBPMS2, RNF5, SEMA6D, SGCZ, SLC35G5, TNKS, TRIM15, ZNF609, ZNF804A

Column: NIHPP2024.06.14.598925v1-supplement-1.pdf-22-CLP1
Genes (23): AGBL2, AGER, CHN1, CLDN23, DDB2, FAM86B1, FKBPL, GPANK1, HSPA1A, HSPA1L, IL20RB, MSH5, MYH7B, NEU1, OR2H1, PIGU, PRSS36, PRSS8, STK24, TMX2, TTC12, TYR, UBD

Column: NIHPP2024.06.14.598925v1-supplement-1.pdf-24-FAM120A
Genes (40): ARB2A, ASCC3, C1QTNF4, CACNA1E, CELF4, CLIC1, CSDC2, DYNLRB1, FARP1, FBXL17, FOXP2, GATA4, GPSM3, HSD3B7, KCTD10, KIAA0825, LTBP2, MAP1LC3B, MAPT, MEF2C, MOG, MSRA, NR1H3, NSF, PPP1R3B, PRKCA, RBX1, RPL14, SERPING1, SHOX2, SLC39A13, SPI1, TAOK3, TLR4, TRIP4, VKORC1, YPEL4, ZC3H7B, ZDHHC5, ZFP57

Column: NIHPP2024.06.14.598925v1-supplement-1.pdf-26-OLFM4
Genes (15): ARX, CDK1, CHD7, DAB1, DYNC1H1, EFNB2, EZH2, NDE1, NEDD1, NSDHL, PIK3R2, RAB18, TUBB, TUBB2B, YWHAE

Column: NIHPP2024.06.14.598925v1-supplement-1.pdf-27-PCCB
Genes (5): CHKB, GALNT2, INTS1, PACS2, SGSH

Column: NIHPP2024.06.14.598925v1-supplement-1.pdf-28-INTS6
Genes (5): GRIN2B, KAT2B, NRXN1, P2RX5, PTEN

Column: NIHPP2024.06.14.598925v1-supplement-1.pdf-29-CNOT3
Genes (28): AHDC1, ANK3, BAZ2B, BCKDK, CHD2, CIC, DEAF1, DLG4, DMPK, GIGYF1, HNRNPH2, IQSEC2, KIAA0232, LZTR1, MBOAT7, NACC1, PCDH19, PHF3, RFX3, SATB1, SCN8A, SHANK3, TBCK, TBL1XR1, TCF20, VEZF1, WAC, ZMYND8

Column: NIHPP2024.06.14.598925v1-supplement-1.pdf-30-E13_DPYSL2
Genes (64): ACTB, AFF2, ALDH5A1, ANK2, AP2S1, ATRX, BCL11A, CACNA1A, CACNA1C, CACNA1E, CASZ1, CDKL5, CHD3, CORO1A, CTCF, DSCAM, FOXP1, FOXP2, GIGYF2, GNAI1, GRIA2, GRIN2B, HDLBP, HIVEP2, HRAS, KCNB1, KDM6B, LDB1, LRRC4C, MAGEL2, MAP1A, MED13L, MKX, NCKAP1, NCOA1, NLGN4X, NRXN2, PAX5, PHF2, PHF21A, PPP1R9B, PRR12, PTEN, PTK7, PTPN11, RAI1, RELN, RIMS1, SETD1A, SHANK2, SLC6A1, SPAST, SYNGAP1, TCF4, TEK, TLK2, TRIM23, TRIO, TRIP12, TSC1, UBE3A, UBR1, USP9X, ZBTB20

Column: NIHPP2024.06.14.598925v1-supplement-1.pdf-32-LAMB1
Genes (31): ACHE, ADCY3, AHNAK, ANXA1, ATP2B2, CACNA1D, CDH13, CGNL1, CNTN5, CPEB4, FBN1, GRIA1, GRIK2, GRIN1, GRIP1, KAT2B, LRP1, MYO5A, OPHN1, OTUD7A, OXTR, P4HA2, PARD3B, PLXNA4, PRICKLE1, PRICKLE2, PRKCB, TMLHE, TRPC6, UNC79, WDFY4

Column: NIHPP2024.06.14.598925v1-supplement-1.pdf-33-XRCC6
Genes (71): ADK, ARHGAP5, BBS4, BTRC, CACNA1F, CAMK2A, CARD11, CDH10, CDH9, CECR2, CHD1, CHRM3, CLTCL1, CTNNA3, CYP11B1, DIXDC1, DLG1, DLL1, DNAH3, DPP3, DPP4, EIF4E, EPC2, ERMN, EXOC5, FAN1, FEZF2, GLO1, GPR85, GRID2, IL1R2, IMMP2L, IQGAP3, ITSN1, LAS1L, LRRC4, MAOA, MBD4, MCM4, MUC12, MYLK, MYO5C, NDUFA5, NR1D1, NR2F1, NUP133, ODAD4, OTX1, PAFAH1B2, PCDHA1, PCDHA10, PCM1, POLA2, RAD21L1, RPS6KA3, SCN4A, SLC6A8, SOD1, SSRP1, STYK1, TBX22, TFB2M, TRIM32, TUBGCP5, UPF2, WNK3, XPO1, ZBTB16, ZNF18, ZNF385B, ZWILCH

Column: NIHPP2024.06.14.598925v1-supplement-1.pdf-34-CAMK2A
Genes (70): ABCA7, ADORA2A, APBA2, ATP1A1, C15orf62, CADM1, CAPN12, CD99L2, CIMAP1D, CLIP2, CMPK2, CPT2, CSNK1E, DLX6, DOCK4, DRD1, DYDC2, EIF4G1, EPPK1, EXOC3, FHIT, GDA, GNB1L, GPD2, GPX1, GRID2IP, GRIK4, GSTM1, KCNK7, KDM4B, KIF13B, KLF16, LRBA, LZTS2, MAPK3, MBD1, MBD3, MEGF11, MTHFR, MUC4, NCAPH2, NEO1, PDE1C, PER1, POMT1, PRKAR1B, PTPRB, PTPRC, RAB11FIP5, RIMS3, SAMD11, SETDB1, SETDB2, SEZ6L2, SGSM3, SH3RF3, SLC25A27, SLC25A39, SLC27A4, SLC29A4, SND1, TAF1C, TDO2, TMEM134, TRAPPC2L, TSPAN17, TSPAN4, VWA7, ZC3H11A, ZNF517

Column: NIHPP2024.06.14.598925v1-supplement-1.pdf-38-FGF8
Genes (22): CADM1, CENPW, DLX2, EMX2, FAM181B, FOXG1, GAP43, GNG3, GPC3, HES1, HOPX, IFT57, NELL2, PCDH10, PDLIM3, PEG10, PSD3, SGCE, SHH, SPON1, STMN2, THSD4

Column: NIHPP2024.06.14.598925v1-supplement-1.pdf-40-PDE1C
Genes (57): ADRB2, AFF3, AGBL1, AHNAK, AP3B2, ARHGAP31, ARX, BTN3A1, CAMKV, CDH10, CDH11, DDN, DENND1A, DRD2, DUSP6, EMX2, FOXG1, GALNT14, GPM6A, GRIK2, HESX1, IFT57, INTS6, KCND2, L1CAM, MEIS2, NES, NFIA, NPAS4, NRCAM, NTRK1, OSBP2, PAM, PCDH10, PDE4B, PLXNA4, POU3F2, PRMT2, RFTN2, RUNX1T1, SCARA3, SETBP1, SH3RF3, SIX3, SLC1A1, SLC1A3, SLC22A23, SORCS3, SOX2, SYBU, TP53INP2, TUBB2A, TUBB2B, TUBB3, WNT1, WNT10B, XPNPEP1

Column: NIHPP2024.06.14.598925v1-supplement-1.pdf-42-KDM5B
Genes (33): ADNP, ANKRD11, ASXL3, AUTS2, BCL11A, BRAF, CASK, CDKL5, CHAMP1, CNKSR2, CNOT3, CTCF, CTNNB1, DYNC1H1, DYRK1A, EHMT1, FOXP1, GNAI1, GNAO1, KANSL1, KAT6A, KCNQ3, MED13L, MSL3, POGZ, SCN8A, SETD5, SMAD4, SMARCA2, TBL1XR1, TRIO, USP9X, ZC4H2

Column: NIHPP2024.06.14.598925v1-supplement-1.pdf-43-IMMP2L
Genes (31): ATP2A2, BCL11B, CALN1, CSMD1, DDHD2, ENOX1, EPN2, ESAM, FOXN2, FOXO3, FOXP1, GABBR2, GPM6A, KANSL1, KIAA1549, KLF6, MAN2A1, MAPT, MSI2, NEBL, NLGN4X, NXPH1, OPCML, PAK6, PLCH2, RERE, SLC39A8, SNAP91, SP4, THOC7, ZCCHC7

Column: NIHPP2024.06.14.598925v1-supplement-1.pdf-44-YY1
Genes (6): CHD1, CNOT3, CTCF, EP300, PURA, SKI

Column: NIHPP2024.06.14.598925v1-supplement-1.pdf-45-KLF16
Genes (9): CHD1, CNOT3, CTCF, EP300, KLF6, PURA, SKI, SP4, YY1

Column: NIHPP2024.06.14.598925v1-supplement-1.pdf-46-ZNF101_1
Genes (11): ARNT2, EGR3, EP300, GLIS1, GLIS3, GTF2IRD1, PAX5, SIN3A, TAF1, THRA, VDR

Column: NIHPP2024.06.14.598925v1-supplement-1.pdf-58-SOX6
Genes (78): AHRR, ATF3, BARX2, BATF3, BBX, BCL11A, BCL11B, CEBPD, CUX2, DLX2, DMRT1, EBF1, EGR1, EGR3, EOMES, ESRRB, ETV3, ETV5, FOXN3, FOXP1, GLIS3, HDX, HIC2, HIVEP2, HIVEP3, IKZF4, INSM1, ISL2, JDP2, KLF1, KLF6, KLF7, KLF8, MBD1, MEF2C, MEIS2, MEOX2, MSX2, MTF1, MYC, NFE2L2, NFIA, NFIB, NFIL3, NFYA, NHLH1, NPAS2, NPAS4, NR2F2, NR3C1, NR3C2, NR4A2, PBX3, PITX3, PLAGL1, POU3F4, POU6F2, PRDM1, PURA, REL, RFX4, RFX7, RORB, RREB1, SCRT2, SOX10, SOX11, TAL1, TBX1, TCF7L1, TEAD1, TFAP2D, TFDP1, ZBTB1, ZEB1, ZFY, ZNF320, ZNF713

Column: NIHPP2024.06.14.598925v1-supplement-1.pdf-59-SREBF2_In_temporal_regulons
Genes (31): BARX2, BCL11A, CUX2, EBF1, FOXN3, HDX, HIC2, HIVEP3, IKZF4, INSM1, ISL2, KLF7, KLF8, MEIS2, MTF1, NFYA, NHLH1, NPAS4, NR2F2, PBX3, PLAGL1, POU3F4, REL, RFX4, RFX7, RREB1, SCRT2, TCF7L1, TEAD1, TFAP2D, ZEB1

Column: NIHPP2024.06.14.598925v1-supplement-1.pdf-69-EZH2
Genes (114): AHRR, AIRE, ARID5B, ASCL1, BCL11A, BCL11B, BCL3, BHLHE22, BHLHE41, BRCA1, CCNT2, CEBPB, CEBPD, CENPB, DBX2, DDIT3, DLX1, DLX5, E2F1, E2F8, EGR3, ELF3, EOMES, EPAS1, ESRRB, FEZF2, FOSB, FOXD4, FOXF1, FOXJ1, FOXM1, FOXP1, GATA1, GFI1B, GRHL1, GSX2, HERPUD1, HES1, HES4, HES5, HEY1, HIVEP2, HMGA1, HMX1, HNF4A, HOXB7, HSF4, ID2, ID3, IRX1, JDP2, JUN, JUNB, JUND, KLF2, KLF4, KLF6, KLF7, LHX4, LMO2, MAF, MAFB, MECOM, MYBL1, MYBL2, MYCN, NEUROD2, NEUROD6, NEUROG1, NFE2L1, NFIL3, NHLH2, NKX2-1, NKX2-2, NKX6-2, NPAS1, NR2F1, NR4A1, NR4A2, NR4A3, OLIG1, OSR1, PITX3, PLAGL1, POU3F1, PRRX1, RAX, RORB, RUNX3, SIM2, SIN3A, SIX5, SOX10, SOX11, SOX17, SOX3, SOX4, SP5, SP9, TBR1, TCF12, TCF7L2, TFAP2C, TFDP1, TLX2, VENTX, YBX1, ZBTB18, ZEB1, ZNF143, ZNF274, ZNF331, ZNF467, ZNF713

Column: NIHPP2024.06.14.598925v1-supplement-1.pdf-71-ENO1
Genes (82): ARID3A, ARID5B, ATF3, BCL11B, BCL3, BHLHE22, CEBPD, CREB3L1, CREB5, DBP, DBX2, DLX1, DLX2, DLX5, E2F7, E2F8, EGR2, EGR3, EOMES, ETV1, EZH2, FOS, FOSB, FOXP1, FOXP2, GLI3, HERPUD1, HES1, HEY2, HNF4A, HSF4, ID3, INSM1, IRF1, JDP2, JUN, JUNB, KLF10, KLF12, KLF2, KLF4, KLF6, KLF9, LHX1, LMO2, MAFB, MITF, MSX1, MTF1, MYCN, NEUROD1, NEUROD2, NEUROD6, NEUROG1, NFATC4, NFIB, NFKB2, NR4A2, NR6A1, OLIG1, ONECUT2, PAX6, POU2F2, POU3F1, POU3F2, POU6F2, PRDM1, PTF1A, RXRA, SCX, SOX3, SOX6, SP100, TBX1, TBX3, TCF4, YBX1, ZBTB18, ZIC5, ZNF331, ZNF667, ZNF713

Column: NIHPP2024.06.14.598925v1-supplement-1.pdf-87-Unnamed_0
Genes (57): AP2B1, ARB2A, ARL4C, CBX5, CCNG2, CETN2, CYBA, DPYSL3, EIF5A, FILIP1, FZD3, GINS2, HES5, HMGA1, IDH1, IER2, IGFBP5, IST1, MAGEF1, MEST, METAP2, METRN, MLF1, MLLT11, NAA50, NAV1, NMT1, NR2F1, NR2F2, NT5DC2, PAICS, PAX6, PEG3, PET100, PGD, PPP1R14B, PPP2CA, PRXL2A, PTN, PTRHD1, RFC4, RPS27A, SDCBP, SFRP1, SLF1, SNRPA, SRSF6, SYT1, TBCA, TIMP1, TMED2, TMPO, TPM1, TSPAN6, ZBTB16, ZFAND5, ZNF219

Column: NIHPP2024.06.14.598925v1-supplement-1.pdf-90-Normaliz1e7d_gene_expre3s0sionng_mL_20_0_1
Genes (21): DMRTA1, EGR1, EMX2, FEZF2, FOXG1, HES1, HES5, LHX2, MEIS2, NR6A1, PAX6, PEG3, POU3F2, RAX, SALL4, SIX3, SOX4, TAL2, VAX2, YBX3, ZNF503

Column: NIHPP2024.06.14.598925v1-supplement-1.pdf-90-Unnamed_1
Genes (22): DMRTA1, EGR1, EMX2, FEZF2, FOXG1, HES1, HES4, HES5, LHX2, MEIS2, NR6A1, PAX6, PEG3, POU3F2, RAX, SALL4, SIX3, SOX4, TAL2, VAX2, YBX3, ZNF503

Column: NIHPP2024.06.14.598925v1-supplement-1.pdf-92-Unnamed_1
Genes (23): DMRTA1, EGR1, EMX2, FEZF2, FOXB1, FOXG1, HES1, HES4, HES5, LHX2, MEIS2, NR6A1, PAX6, PEG3, POU3F2, RAX, SALL4, SIX3, SOX4, TAL2, VAX2, YBX3, ZNF503
